Paper: PMC7661107
Gene lists read by software from the paper's tables and supplementary files (Rummagene). Names were converted to human gene symbols, whatever the organism studied; row order is not kept.

Column: v1.xml-Table_1-Wave
Genes (6): MSH5, PRB3, GPANK1, BAG6, CLIC1, C6orf47
